Paper: PMC5114649
Source: Rummagene, which extracts columns of genes from supplementary tables. Genes are given as human symbols even where the study used another organism, and not in the table's order.

Column: srep37324-s2.xls-S3_TableA_chrX-Unnamed_9
Caption: Supplementary Dataset 1
Genes (608): ABCB7, ABCD1, ACE2, ACOT9, ACSL4, ADGRG2, ADGRG4, AFF2, AGTR2, AIFM1, AKAP14, AKAP4, ALAS2, ALG13, AMMECR1, AMOT, ANOS1, AP1S2, APEX2, APLN, APOO, APOOL, AR, ARAF, ARHGAP36, ARHGAP4, ARHGAP6, ARHGEF6, ARHGEF9, ARL13A, ARMCX1, ARMCX2, ARMCX3, ARMCX4, ARMCX5, ARMCX6, ARR3, ARSD, ARSL, ARX, ASB11, ASB12, ASB9, ATG4A, ATP11C, ATP1B4, ATP2B3, ATP6AP1, ATP6AP2, ATP7A, ATRX, ATXN3L, BCAP31, BCOR, BCORL1, BEND2, BEX1, BEX2, BEX3, BEX4, BEX5, BGN, BMX, BRCC3, BRS3, BRWD3, BTK, C1GALT1C1, CA5B, CACNA1F, CAPN6, CASK, CCDC120, CCDC160, CCDC22, CCNB3, CCNQ, CD40LG, CD99L2, CDK16, CDKL5, CENPI, CETN2, CFP, CHIC1, CHM, CHRDL1, CHST7, CITED1, CLCN4, CLCN5, CLDN2, CLIC2, CLTRN, CNKSR2, COL4A5, COL4A6, COX7B, CSAG1, CSTF2, CT83, CTPS2, CUL4B, CXCR3, CXorf38, CXorf65, CXorf66, CYBB, CYLC1, CYSLTR1, DACH2, DCAF12L1, DCAF12L2, DCX, DDX3X, DDX53, DGKK, DIAPH2, DIPK2B, DKC1, DLG3, DMD, DNAAF6, DNASE1L1, DOCK11, DRP2, DUSP21, DUSP9, DYNLT3, EBP, EDA, EDA2R, EFHC2, EFNB1, EGFL6, EIF1AX, EIF2S3, ELF4, ELK1, EMD, ENOX2, EOLA1, EOLA2, ERCC6L, ESX1, EZHIP, F8, F9, FAAH2, FAM120C, FAM133A, FAM199X, FAM3A, FAM47A, FAM47B, FAM9C, FANCB, FATE1, FGD1, FGF13, FHL1, FLNA, FMR1, FMR1NB, FOXO4, FOXP3, FRMPD4, FTHL17, FTSJ1, FUNDC1, FUNDC2, G6PD, GAB3, GABRA3, GABRE, GABRQ, GATA1, GCNA, GDI1, GDPD2, GEMIN8, GJB1, GK, GLA, GLOD5, GLRA2, GLUD2, GNG5B, GNL3L, GPC3, GPC4, GPKOW, GPM6B, GPR119, GPR143, GPR173, GPR34, GPR50, GPR82, GPRASP1, GPRASP3, GRIA3, GRIPAP1, GRPR, GSPT2, GUCY2F, GYG2, H2AP, H2BW2, HAUS7, HCCS, HCFC1, HDAC6, HDAC8, HDX, HEPH, HMGB3, HMGN5, HNRNPH2, HPRT1, HS6ST2, HSD17B10, HTATSF1, HTR2C, HUWE1, IDH3G, IDS, IGBP1, IGSF1, IKBKG, IL13RA1, IL13RA2, IL1RAPL1, IL1RAPL2, IL2RG, INTS6L, IQSEC2, IRAK1, IRS4, ITGB1BP2, ITIH6, ITM2A, JADE3, KCND1, KCNE5, KDM5C, KDM6A, KIF4A, KLF8, KLHL13, KLHL34, KLHL4, KRABD4, L1CAM, LAGE3, LAMP2, LANCL3, LAS1L, LDOC1, LHFPL1, LONRF3, LPAR4, LRCH2, LUZP4, MAGEA1, MAGEA10, MAGEA11, MAGEA12, MAGEA4, MAGEA8, MAGEB1, MAGEB2, MAGEB4, MAGEC1, MAGEC2, MAGED1, MAGED2, MAGEE1, MAGEE2, MAGEH1, MAGT1, MAMLD1, MAOA, MAOB, MAP3K15, MAP7D2, MAP7D3, MBNL3, MBTPS2, MCF2, MCTS1, MECP2, MED12, MED14, MID1, MID1IP1, MID2, MMGT1, MORC4, MORF4L2, MOSPD1, MOSPD2, MPP1, MSL3, MSN, MTCP1, MTM1, MXRA5, NAA10, NAP1L2, NAP1L3, NDP, NDUFA1, NDUFB11, NHS, NHSL2, NKAP, NKRF, NLGN3, NLGN4X, NONO, NOX1, NR0B1, NRK, NSDHL, NUDT10, NUDT11, NUP62CL, NXF3, NXT2, NYX, OCRL, OFD1, OGT, OPHN1, OPN1LW, OTC, OTUD5, OTUD6A, P2RY10, P2RY4, PABIR2, PABIR3, PABPC5, PAGE1, PAGE2, PAGE2B, PAGE4, PAGE5, PAK3, PASD1, PBDC1, PCDH11X, PCDH19, PCSK1N, PCYT1B, PDHA1, PDK3, PDZD11, PDZD4, PFKFB1, PGK1, PGRMC1, PHEX, PHF6, PHF8, PHKA1, PHKA2, PIGA, PIM2, PIN4, PIR, PJA1, PLAC1, PLP1, PLP2, PLS3, PLXNB3, PNCK, PNMA3, PNMA5, PNPLA4, POF1B, POLA1, POU3F4, PPEF1, PPP1R2C, PPP1R3F, PQBP1, PRAF2, PRDX4, PRICKLE3, PRKX, PRPS1, PRR32, PSMD10, PTCHD1, PUDP, PWWP3B, RAB33A, RAB39B, RAB40A, RAB9A, RAB9B, RADX, RAI2, RAP2C, RBBP7, RBM10, RBM3, RBM41, RBMX, RBMX2, RENBP, REPS2, RGN, RHOXF1, RIBC1, RIPPLY1, RLIM, RNF113A, RNF128, RP2, RPGR, RPL10, RPL36A, RPL39, RPS4X, RPS6KA3, RPS6KA6, RRAGB, RS1, RTL5, RTL8A, RTL8B, RTL8C, RTL9, S100G, SASH3, SAT1, SCML1, SCML2, SEPTIN6, SERPINA7, SH2D1A, SH3BGRL, SH3KBP1, SHROOM2, SHROOM4, SLC10A3, SLC25A14, SLC25A43, SLC25A5, SLC25A53, SLC35A2, SLC38A5, SLC6A14, SLC6A8, SLC7A3, SLC9A6, SLC9A7, SLITRK2, SLITRK4, SMARCA1, SMC1A, SMIM10, SMIM10L2A, SMIM10L2B, SMPX, SMS, SNX12, SOWAHD, SOX3, SPANXC, SPANXN1, SPANXN3, SPANXN4, SPANXN5, SPIN2B, SPIN3, SPIN4, SRPK3, SRPX, SRPX2, SSR4, SSX1, SSX3, SSX5, STAG2, STARD8, STEEP1, STS, SUV39H1, SYAP1, SYN1, SYP, SYTL4, SYTL5, TAB3, TAF1, TAF7L, TAF9B, TAFAZZIN, TASL, TBC1D25, TBC1D8B, TBL1X, TBX22, TCEAL1, TCEAL2, TCEAL3, TCEAL4, TCEAL5, TCEAL6, TCEAL7, TCEAL8, TCEAL9, TCEANC, TENM1, TEX11, TFE3, TGIF2LX, THOC2, TIMM17B, TIMM8A, TIMP1, TKTL1, TLR7, TLR8, TMEM164, TMEM185A, TMEM187, TMEM255A, TMEM31, TMEM35A, TMEM47, TMLHE, TMSB15A, TMSB15B, TMSB4X, TNMD, TRAPPC2, TREX2, TRMT2B, TRO, TRPC5, TSC22D3, TSPAN6, TSPAN7, TSPYL2, TSR2, TXLNG, UBA1, UBE2A, UBQLN2, UPF3B, UPRT, USP11, USP26, USP27X, USP9X, UTP14A, UXT, VBP1, VCF2, VCX, VEGFD, VGLL1, VMA21, VSIG1, VSIG4, WAS, WDR13, WDR44, WDR45, WWC3, XAGE3, XG, XIAP, XK, XKRX, XPNPEP2, YIPF6, ZBTB33, ZC4H2, ZCCHC12, ZCCHC13, ZCCHC18, ZDHHC15, ZDHHC9, ZFX, ZIC3, ZMAT1, ZMYM3, ZNF182, ZNF185, ZNF275, ZNF280C, ZNF41, ZNF449, ZNF630, ZNF674, ZNF711, ZNF75D, ZNF81, ZRSR2, ZXDA, ZXDB

Column: srep37324-s2.xls-S3_TableA_chrX-Unnamed_12
Caption: Supplementary Dataset 1
Genes (640): ABCB7, ABCD1, ACE2, ACOT9, ACSL4, ADGRG2, ADGRG4, AFF2, AGTR2, AIFM1, AKAP14, AKAP4, ALAS2, ALG13, AMELX, AMER1, AMMECR1, AMOT, ANOS1, AP1S2, APEX2, APLN, APOO, APOOL, AR, ARAF, ARHGAP36, ARHGAP4, ARHGAP6, ARHGEF6, ARHGEF9, ARL13A, ARMCX1, ARMCX2, ARMCX3, ARMCX4, ARMCX5, ARMCX6, ARR3, ARSD, ARSL, ARX, ASB11, ASB12, ASB9, ATG4A, ATP11C, ATP1B4, ATP2B3, ATP6AP1, ATP6AP2, ATRX, ATXN3L, AVPR2, BCAP31, BCOR, BCORL1, BEND2, BEX1, BEX2, BEX3, BEX4, BEX5, BGN, BMX, BRCC3, BRS3, BRWD3, BTK, C1GALT1C1, CA5B, CACNA1F, CAPN6, CASK, CCDC120, CCDC160, CCDC22, CCNB3, CCNQ, CD40LG, CD99L2, CDK16, CDKL5, CENPI, CENPVL2, CENPVL3, CETN2, CFAP47, CFP, CHIC1, CHM, CHRDL1, CHST7, CITED1, CLCN4, CLCN5, CLDN2, CLIC2, CLTRN, CNKSR2, COL4A5, COL4A6, COX7B, CSAG1, CSTF2, CT83, CTPS2, CUL4B, CXCR3, CXorf38, CXorf65, CXorf66, CYBB, CYLC1, CYSLTR1, DACH2, DCAF12L1, DCAF12L2, DCAF8L2, DCX, DDX3X, DDX53, DGKK, DIAPH2, DIPK2B, DKC1, DLG3, DMD, DNAAF6, DNASE1L1, DOCK11, DRP2, DUSP21, DUSP9, DYNLT3, EBP, EDA, EDA2R, EFHC2, EFNB1, EGFL6, EIF1AX, EIF2S3, ELF4, ELK1, EMD, ENOX2, EOLA1, EOLA2, ERAS, ERCC6L, ESX1, EZHIP, F8, F8A1, F9, FAAH2, FAM120C, FAM133A, FAM156A, FAM156B, FAM199X, FAM3A, FAM47A, FAM47B, FAM9B, FAM9C, FANCB, FATE1, FGD1, FGF13, FHL1, FLNA, FMR1, FMR1NB, FOXO4, FOXP3, FRMD7, FRMPD4, FTHL17, FTSJ1, FUNDC1, FUNDC2, G6PD, GAB3, GABRA3, GABRE, GABRQ, GATA1, GCNA, GDI1, GDPD2, GEMIN8, GJB1, GK, GLA, GLOD5, GLRA2, GLUD2, GNG5B, GNL3L, GPC3, GPC4, GPKOW, GPM6B, GPR101, GPR119, GPR143, GPR173, GPR174, GPR34, GPR50, GPR82, GPRASP1, GPRASP2, GPRASP3, GRIA3, GRIPAP1, GRPR, GSPT2, GUCY2F, GYG2, H2AP, H2BW2, HAUS7, HCCS, HCFC1, HDAC6, HDAC8, HDX, HEPH, HMGB3, HMGN5, HNRNPH2, HPRT1, HS6ST2, HSD17B10, HTATSF1, HTR2C, HUWE1, IDH3G, IDS, IGBP1, IGSF1, IKBKG, IL13RA1, IL13RA2, IL1RAPL1, IL1RAPL2, IL2RG, INTS6L, IQSEC2, IRAK1, IRS4, ITGB1BP2, ITIH6, ITM2A, JADE3, KANTR, KCND1, KCNE5, KDM5C, KDM6A, KIAA1210, KIF4A, KLF8, KLHL13, KLHL15, KLHL34, KLHL4, KRABD4, L1CAM, LAGE3, LAMP2, LANCL3, LAS1L, LDOC1, LHFPL1, LONRF3, LPAR4, LRCH2, LUZP4, MAGEA1, MAGEA10, MAGEA11, MAGEA12, MAGEA4, MAGEA8, MAGEB1, MAGEB2, MAGEB3, MAGEB4, MAGEC1, MAGEC2, MAGEC3, MAGED1, MAGED2, MAGED4, MAGEE1, MAGEE2, MAGEH1, MAGT1, MAMLD1, MAOA, MAOB, MAP3K15, MAP7D2, MAP7D3, MBNL3, MBTPS2, MCF2, MCTS1, MECP2, MED12, MED14, MID1, MID1IP1, MID2, MMGT1, MORC4, MORF4L2, MOSPD1, MOSPD2, MPC1L, MPP1, MSL3, MSN, MTCP1, MTM1, MTMR1, MTMR8, MXRA5, NAA10, NAP1L2, NAP1L3, NCBP2L, NDP, NDUFA1, NDUFB11, NHS, NHSL2, NKAP, NKRF, NLGN3, NLGN4X, NONO, NOX1, NR0B1, NRK, NSDHL, NUDT10, NUDT11, NUP62CL, NXF3, NXT2, NYX, OCRL, OFD1, OGT, OPHN1, OPN1LW, OTC, OTUD5, OTUD6A, P2RY10, P2RY4, PABIR2, PABIR3, PABPC5, PAGE1, PAGE2, PAGE2B, PAGE4, PAGE5, PAK3, PASD1, PBDC1, PCDH11X, PCDH19, PCSK1N, PCYT1B, PDHA1, PDK3, PDZD11, PDZD4, PFKFB1, PGK1, PGRMC1, PHEX, PHF6, PHF8, PHKA1, PHKA2, PIGA, PIM2, PIN4, PIR, PJA1, PLAC1, PLP1, PLP2, PLS3, PLXNB3, PNCK, PNMA3, PNMA5, PNPLA4, POF1B, POLA1, PORCN, POU3F4, PPEF1, PPP1R2C, PPP1R3F, PQBP1, PRAF2, PRDX4, PRICKLE3, PRKX, PRPS1, PRPS2, PRR32, PSMD10, PTCHD1, PUDP, PWWP3B, RAB33A, RAB39B, RAB40A, RAB9A, RAB9B, RADX, RAI2, RAP2C, RBBP7, RBM10, RBM3, RBM41, RBMX, RBMX2, RENBP, REPS2, RGN, RHOXF1, RIBC1, RIPPLY1, RLIM, RNF113A, RNF128, RP2, RPA4, RPGR, RPL10, RPL36A, RPL39, RPS4X, RPS6KA3, RPS6KA6, RRAGB, RS1, RTL5, RTL8A, RTL8B, RTL8C, RTL9, S100G, SASH3, SAT1, SATL1, SCML1, SCML2, SERPINA7, SERTM2, SH2D1A, SH3BGRL, SH3KBP1, SHROOM2, SHROOM4, SLC10A3, SLC25A14, SLC25A43, SLC25A5, SLC25A53, SLC35A2, SLC38A5, SLC6A14, SLC6A8, SLC7A3, SLC9A6, SLC9A7, SLITRK2, SLITRK4, SMARCA1, SMC1A, SMIM10, SMPX, SMS, SNX12, SOWAHD, SOX3, SPANXC, SPANXN1, SPANXN3, SPANXN4, SPANXN5, SPIN2B, SPIN3, SPIN4, SRPK3, SRPX, SRPX2, SSR4, SSX1, SSX3, SSX5, STAG2, STARD8, STEEP1, STK26, STS, SUV39H1, SYAP1, SYN1, SYP, SYTL4, SYTL5, TAB3, TAF1, TAF7L, TAF9B, TASL, TBC1D25, TBC1D8B, TBL1X, TBX22, TCEAL1, TCEAL2, TCEAL3, TCEAL4, TCEAL5, TCEAL6, TCEAL7, TCEAL8, TCEAL9, TCEANC, TENM1, TEX11, TFE3, TGIF2LX, THOC2, TIMM17B, TIMM8A, TIMP1, TKTL1, TLR7, TLR8, TMEM164, TMEM185A, TMEM187, TMEM255A, TMEM31, TMEM35A, TMEM47, TMLHE, TMSB15A, TMSB15B, TMSB4X, TNMD, TRAPPC2, TREX2, TRMT2B, TRO, TRPC5, TRPC5OS, TSC22D3, TSPAN6, TSPAN7, TSPYL2, TSR2, TXLNG, UBA1, UBE2A, UBQLN2, UPF3B, UPRT, USP11, USP26, USP27X, USP51, USP9X, UTP14A, UXT, VBP1, VCF2, VCX, VEGFD, VGLL1, VMA21, VSIG1, VSIG4, WAS, WDR13, WDR44, WDR45, WWC3, XAGE2, XAGE3, XAGE5, XG, XIAP, XK, XKRX, XPNPEP2, YIPF6, ZBTB33, ZC4H2, ZCCHC12, ZCCHC13, ZCCHC18, ZDHHC15, ZDHHC9, ZFX, ZIC3, ZMAT1, ZMYM3, ZNF157, ZNF182, ZNF185, ZNF275, ZNF280C, ZNF41, ZNF449, ZNF630, ZNF674, ZNF711, ZNF75D, ZNF81, ZRSR2, ZXDA, ZXDB

Column: srep37324-s2.xls-S3_TableB_Autosomes_sig-Unnamed_9
Caption: Supplementary Dataset 1
Genes (21): ABT1, ADAM12, ADAMTS7, ANTXR2, CBFB, CTNNA1, CTTNBP2NL, DNAJB4, HTRA1, KCNAB2, MRAS, MYL6, PEA15, PSMA6, PSTPIP1, RASAL2, SEPTIN9, STK38L, TNFSF8, TP53I11, USP53

Column: srep37324-s2.xls-S3_TableB_Autosomes_sig-Unnamed_12
Caption: Supplementary Dataset 1
Genes (25): ABT1, ADAM12, ADAMTS7, ANTXR2, CBFB, CTNNA1, CTTNBP2NL, DNAJB4, FMNL3, HTRA1, KCNAB2, MRAS, MYL6, PALM2AKAP2, PEA15, PIGF, PSMA6, PSTPIP1, RALGDS, RASAL2, RERE, STK38L, TNFSF8, TP53I11, USP53

Column: srep37324-s2.xls-S4_TableA_escTSSs_bg-TF; srep37324-s2.xls-S4_TableB_Background_nonDT-TF
Caption: Supplementary Dataset 1
Genes (334): ATF4, ATF7, BARHL2, BARX1, BATF3, BCL6B, BHLHE22, BHLHE23, BHLHE40, BHLHE41, BSX, CDX1, CDX2, CEBPA, CEBPB, CEBPD, CEBPE, CEBPG, CENPB, CLOCK, CREB1, CREB3, CREB3L1, CTCF, CUX1, CUX2, DBP, DLX6, DMRT3, DUX4, DUXA, E2F1, E2F2, E2F3, E2F4, E2F6, E2F7, E2F8, EBF1, EGR1, EGR2, EGR3, EGR4, EHF, ELF1, ELF3, ELF4, ELF5, ELK1, ELK3, ELK4, EMX2, EN1, EN2, EOMES, ERF, ERG, ESR1, ESR2, ESRRB, ETS1, ETV1, ETV2, ETV3, ETV4, ETV5, ETV6, FEV, FIGLA, FLI1, FOS, FOSL1, FOSL2, FOXA1, FOXB1, FOXC1, FOXC2, FOXD1, FOXD2, FOXF2, FOXG1, FOXH1, FOXI1, FOXL1, FOXO3, FOXO4, FOXO6, FOXP1, FOXP2, FOXP3, GATA2, GATA3, GATA5, GBX1, GBX2, GCM1, GCM2, GLI2, GLIS1, GLIS2, GLIS3, GMEB2, GRHL1, GSC, HES5, HES7, HESX1, HEY1, HEY2, HIC2, HINFP, HLF, HMBOX1, HNF1A, HNF1B, HNF4G, HOXA10, HOXA13, HOXA5, HOXB13, HOXC10, HOXC11, HOXC12, HOXC13, HOXD11, HOXD12, HOXD13, HSF1, HSF2, HSF4, ID4, INSM1, IRF1, IRF2, IRF7, IRF8, IRF9, ISX, JDP2, JUN, JUNB, JUND, KLF13, KLF14, KLF16, KLF5, LBX1, LEF1, LHX2, LHX6, LIN54, MAFF, MAFG, MAFK, MAX, MEF2A, MEF2B, MEF2C, MEF2D, MEIS2, MEIS3, MEOX1, MGA, MLX, MLXIPL, MNT, MNX1, MSC, MSX1, MSX2, MTF1, MYBL1, MYBL2, MYF6, MZF1, NEUROD2, NEUROG2, NFAT5, NFATC1, NFATC2, NFATC3, NFE2, NFIA, NFIL3, NFKB1, NFKB2, NFYA, NFYB, NHLH1, NKX2-3, NKX2-8, NKX3-2, NKX6-1, NOTO, NR2C2, NR2F1, NR3C1, NR3C2, NR4A2, NRF1, NRL, OLIG1, OLIG2, OLIG3, ONECUT1, ONECUT2, ONECUT3, OTX1, OTX2, PAX1, PAX3, PAX4, PAX5, PAX7, PAX9, PBX1, PDX1, PHOX2A, PITX3, PKNOX1, PKNOX2, PLAG1, POU1F1, POU2F1, POU2F2, POU3F1, POU3F2, POU3F3, POU3F4, POU4F1, POU4F2, POU4F3, POU5F1B, POU6F1, POU6F2, PPARG, PRDM1, PROP1, PROX1, PRRX1, RARA, RAX, REL, RELA, REST, RFX2, RFX3, RFX4, RFX5, RHOXF1, RORA, RREB1, RUNX1, RUNX2, RUNX3, RXRB, RXRG, SCRT1, SCRT2, SMAD3, SNAI2, SOX21, SOX4, SOX8, SOX9, SP1, SP2, SP3, SP4, SP8, SPDEF, SPI1, SPIB, SPIC, SREBF1, SREBF2, SRF, SRY, STAT1, STAT3, TBP, TBR1, TBX1, TBX15, TBX19, TBX2, TBX20, TBX21, TBX4, TBX5, TBXT, TCF3, TCF4, TCF7L2, TEAD1, TEAD3, TEAD4, TEF, TFAP2A, TFAP2B, TFAP2C, TFAP4, TFCP2, TFE3, TFEB, TFEC, TGIF1, TGIF2, TP53, TP63, TP73, USF1, USF2, VENTX, VSX1, VSX2, XBP1, YY1, YY2, ZBED1, ZBTB18, ZBTB33, ZBTB7A, ZBTB7B, ZBTB7C, ZEB1, ZIC1, ZIC3, ZIC4, ZNF143, ZNF263, ZNF354C, ZNF410, ZNF740

Column: srep37324-s2.xls-S7_Table_AllelicReads_YY1-Gene_name_of_the_nearest_TSSs
Caption: Supplementary Dataset 1
Genes (33): APOOL, ATP2B3, BMX, CLCN4, CYLC1, EGFL6, FAAH2, FAM9C, GPRASP3, HSD17B10, IDS, IQSEC2, MBTPS2, MSN, PIGA, PRPS2, RPL39, RTL9, SATL1, SCML1, SLC25A53, SMC1A, SOWAHD, SPIN2B, STAG2, STEEP1, TIMM17B, TLR8, TMEM255A, TMSB4X, UPF3B, VSIG1, XPNPEP2

Column: srep37324-s2.xls-S9_Table_Allelic_Imbalance_sig-Unnamed_1
Caption: Supplementary Dataset 1
Genes (85): APOOL, ASB9, ATP11C, ATP2B3, ATRX, C1GALT1C1, CHIC1, CHRDL1, CLCN4, CNKSR2, CPXCR1, CYBB, DDX3X, DIAPH2, DNASE1L1, EGFL6, EOLA1, ERCC6L, FANCB, GDPD2, GPM6B, GPR143, GPR174, HDAC6, HS6ST2, HSD17B10, IQSEC2, KDM6A, LAMP2, MBTPS2, MSL3, MTM1, NEXMIF, NYX, OGT, P2RY10, PABIR2, PBDC1, PCDH19, PDK3, PGK1, PIGA, PJA1, PLAC1, PLXNB3, PORCN, PPEF1, PRDX4, PRKX, PRPS2, RAP2C, RBBP7, RNF113A, RPL39, RTL4, SCML1, SLC25A5, SLC25A53, SMC1A, SMIM10, SOWAHD, SPANXD, SPIN2A, SPIN2B, STAG2, STEEP1, TASL, TCEAL4, TCEANC, TIMM17B, TLR8, TMEM255A, TMSB4X, TSC22D3, TSPAN7, TXLNG, UPF3B, USP26, USP9X, XG, XPNPEP2, ZFX, ZMYM3, ZNF41, ZNF75D

Column: srep37324-s2.xls-S9_Table_Allelic_Imbalance_sig-Unnamed_5
Caption: Supplementary Dataset 1
Genes (52): ATF2, ATF3, BATF, BCL3, BCLAF1, BHLHE40, BRCA1, CEBPB, CHD2, CTCF, E2F4, EBF1, EGR1, ELF1, ETS1, FOXM1, H2AZ1, IRF4, JUND, MAZ, MEF2A, MTA3, MXI1, MYC, NFATC1, NFIC, NFYB, NRF1, PAX5, PBX3, PML, POU2F2, RAD21, RCOR1, REST, RFX5, RUNX3, RXRA, SIN3A, SIX5, SMC3, SP1, SRF, STAT5A, TAF1, TBP, TCF12, USF2, YY1, ZBTB33, ZEB1, ZNF143
